Gene lists read by software from the paper's tables and supplementary files (Rummagene). Names were converted to human gene symbols, whatever the organism studied; row order is not kept.

Genes (9): F7 F3 ATP5PF F8 CD1C F5 CD1A F2 CD1D
Column: foods-11-01515.nxml--Primer
Caption: sequences was amplified by polymerase chain reaction (PCR) using primers F1/R1 and F2/R2, respectively (**Table 1**)  Primers used for vector cloning. Underlined nucleotides refer to restriction sites or overlapsF1R1F2R2F3R3F4R4F5R5F6R6F7R7F8R8

Paper: PMC9141242
